Paper: PMC7714584
Gene lists read by software from the paper's tables and supplementary files (Rummagene). Names were converted to human gene symbols, whatever the organism studied; row order is not kept.

Column: ECAM2020-8897879.nxml--Upregulated_DEGs
Caption: GQD-target genes, including full name, log2FC, adjusted P value, and aliases, is shown in **Table 3**  Information of 20 target genes in the pharmacological networkPTGS2OLR1NR3C2HSD3B2TNFSF15MMP1AKR1C3CA2MMP3PLAUMMP9IL1BDUOX2CCNB1ABCG2CXCL11CXCL10SPP1ADH1CMAOA
Genes (10): CXCL11 CXCL3 FOXQ1 MMP1 MMP3 MMP7 REG1A REG1B SLC6A14 TCN1

Column: ECAM2020-8897879.nxml--Unnamed_3
Genes (10): AQP8 CA4 CHP2 CLCA4 CLDN8 GCG GUCA2A MAMDC2 MS4A12 NXPE4

Column: ECAM2020-8897879.nxml--Gene
Genes (20): ABCG2 ADH1C AKR1C3 CA2 CCNB1 CXCL10 CXCL11 DUOX2 HSD3B2 IL1B MAOA MMP1 MMP3 MMP9 NR3C2 OLR1 PLAU PTGS2 SPP1 TNFSF15
